Paper: PMC3740040
Source: Rummagene, which extracts columns of genes from supplementary tables. Genes are given as human symbols even where the study used another organism, and not in the table's order.

Column: v1.xml-Table_3-Gene_inregion
Genes (6): DTX2 FRRS1 GOLPH3 POMZP3 TXNRD2 USP37

Column: v1.xml-Table_3-5_gene
Genes (5): CCDC85A GBE1 POMZP3 PRAMEF1 RPN1
